Paper: PMC5623706
Gene lists read by software from the paper's tables and supplementary files (Rummagene). Names were converted to human gene symbols, whatever the organism studied; row order is not kept.

Column: FEB4-7-1469-s003.xlsx-Sheet1-Symbol
Caption: (http://www.targetscan.org/) and Miranda (http://www.microrna.org/), no cell cycle‐related genes were found to be involved (Table **S1**)  Table S1. KEGG pathways integrated with miR‐30d's target gene predicted by TargetScan and Miranda  Click here for additional data file
Genes (278): AASDHPPT, ABCA12, ABCA9, ABCC10, ABCC9, ABCD2, ABCG5, ABL1, ACAP2, ACVR1, ADH4, ADO, ADRA1D, ALDH2, ALDH9A1, ALG10, ALG10B, ALG13, ALG9, AMOTL1, AP2A1, AP3S1, AP4E1, AR, ARHGEF12, ARHGEF6, ARPC5, ATG12, ATG5, ATP2A2, ATP2B1, ATP6V1B2, B3GNT5, B3GNT6, B4GALT6, BCL10, BCL2L1, BDKRB2, BID, BIRC6, CACNB2, CAMK2D, CAMKK2, CAT, CBLB, CCL16, CCL19, CCNE2, CD80, CD99, CFL2, CHKA, CHMP2B, CHST1, CHST2, COMT, COXFA4, CRNKL1, CSAD, CSGALNACT1, CSNK1A1, CUL2, CUL3, DBT, DET1, DGKQ, DGKZ, DLD, DLL4, DNM3, DNMT3A, DNMT3B, DPYSL2, EDAR, EDNRA, ENTPD1, EPB41, EPHA5, EPHA7, EPHB2, EPN2, ERBB4, EXOC4, FANCL, FBXW8, FUCA1, FZD2, FZD3, GAB1, GALNT1, GALNT13, GALNT2, GALNT3, GALNT6, GALNT7, GATM, GCLC, GCNT2, GDA, GFPT2, GK, GLCE, GLDC, GM2A, GNAI2, GNAO1, GNAQ, GNG10, GNPDA1, GPX3, GRIA2, GRK5, H6PD, HAO1, HERC2, HERC3, HGSNAT, HNRNPA3, HTR4, IFNAR2, IFNLR1, IGF2R, IL17A, IL1A, IL21R, IL2RA, INPP4A, IRS1, ITGA5, ITGB1, ITGB3, ITPK1, ITPR1, JAG2, KITLG, KRAS, LAMC3, LCLAT1, LDHAL6A, LEFTY1, LEPR, LIFR, LIPG, LRP6, LYN, MAGI3, MAML1, MAN1A2, MAN1B1, MAP3K12, MAP3K13, MAP3K2, MAP3K5, MAP4K4, MARCKSL1, MAT2A, MGAT2, MID1, MMUT, MPI, MPZ, MTMR1, MYD88, MYH11, MYLK3, NADK, NAGPA, NCAM1, NCAM2, NDUFA9, NDUFC2, NDUFS5, NEDD4, NEFL, NFAT5, NFATC3, NLGN1, NLRP3, NOS3, NOTCH2, NRG3, NRXN3, NT5C3A, NT5E, P4HA2, PAFAH1B2, PAK5, PGAM1, PGAM4, PGM1, PGP, PIGA, PIGX, PIK3CD, PIK3R2, PIP4K2A, PLA2G12A, PLXNA1, PLXNC1, POLE3, POLR1D, PPARA, PPID, PPP2CA, PRLR, PRPF40A, PSD3, PTGER3, RAB11A, RAB22A, RAP1B, RAPGEF2, RARB, RASA1, RASGRP3, RCHY1, REV3L, RNF7, RPIA, RPS6KA2, RPS6KB1, RRM2, RRM2B, RUNX1, SAE1, SDC2, SEMA3A, SEMA6D, SH2B3, SH3GL1, SH3GL2, SIKE1, SMAD2, SMAP1, SNRPD1, SOCS1, SOCS3, SOS1, SRGAP3, SRSF1, SRSF7, STAT1, STK4, TAB3, TANK, TAOK1, TBL1X, TFDP1, TICAM1, TNFRSF10B, TNFRSF10D, TNFSF13B, TNFSF8, TNFSF9, TNXB, TRA2B, TRIM32, TSC1, TUSC3, TYRP1, UBE2D1, UBE2D2, UBE2F, UBE2G1, UBE2I, UBE2J1, UBE2J2, UBE2K, UBE3C, UGT2A3, UNC5C, UPRT, UQCRB, VAPA, VAV3, WWP1, YBX3, YWHAZ
